Gene lists read by software from the paper's tables and supplementary files (Rummagene). Names were converted to human gene symbols, whatever the organism studied; row order is not kept.

Genes (16): PTPN11, PMS2, PALB2, BLM, MLH1, RET, SMAD4, NF1, ATM, NBN, APC, BRCA1, BRCA2, STK11, MSH2, CHEK2
Column: or-19-1605606.nxml-TABLE_2-Gene

Paper: PMC12331608
